Gene lists read by software from the paper's tables and supplementary files (Rummagene). Names were converted to human gene symbols, whatever the organism studied; row order is not kept.

Genes (5): CAMP HPRT1 IL10 IL6 TNF
Column: data_sheet_1.docx-0-Primer
Caption: Click here for additional data file

Paper: PMC5861144
